Paper: PMC7646164
Source: Rummagene, which extracts columns of genes from supplementary tables. Genes are given as human symbols even where the study used another organism, and not in the table's order.

Column: jcav11p7101.nxml--ID; jcav11p7101.nxml--Gene_symbol
Caption: package was applied to explore the connection of metabolism-related genes and clinical factors (Table **3**)  Relationships between the expressions of the metabolism-related genes and the clinicopathological factors in LUADtTYMSALDH2PKMGNPNAT1LDHAENTPD2NT5EMAOBriskScore
Genes (8): ALDH2 ENTPD2 GNPNAT1 LDHA MAOB NT5E PKM TYMS
